Paper: PMC3105077
Gene lists read by software from the paper's tables and supplementary files (Rummagene). Names were converted to human gene symbols, whatever the organism studied; row order is not kept.

Column: pone.0020527.s004.docx-0-Gene_Name
Caption: or greater; however, no genes survived at a false discovery rate (FDR) of 0.05 (**Table S3**)  Human genes showing differential expression between 16HBE14o- cells incubated with and without conidia. (DOCX)  Click here for additional data file
Genes (148): A2ML1 ACBD4 AGFG2 ANKDD1A ARHGAP32 ARMC8 ARRDC2 ARRDC3 ATN1 BCL2L11 BCOR CACNA1E CADM3 CAPRIN2 CARD9 CDC42EP1 CLEC4M CMTM7 CXCL3 CXCR3 CYB561D1 D2HGDH DDIT4 DEPP1 DIDO1 DNAJC4 DOT1L DYNC2H1 EFNA4 EGR4 EIF5 ETS1 EVX1 FAM222A FERMT1 FOXB1 FOXE1 FYRD1 FZD5 GABRD GAS1 GCK GIPR GPR137B H3C10 H3C2 H3C4 H4C11 HCLS1 HGH1 HYLS1 INHBA INTS6 IRS2 IRX4 IRX5 KCTD6 KDM3A KLF11 KLHL25 KRTAP4-11 LARP4B LINS1 LNX2 LRRC14 LYPD3 MAP6D1 MEIS2 MLH3 MMP17 MORC2 MSANTD2 MTAP MUC2 MYCN NEUROG1 NF1 NKX1-2 NPEPPS NRN1 NSD2 ORAI2 OTULIN PDLIM5 PHLDB2 PIP5K1C PPAT PSORS1C2 PTPRE PUM3 RAB23 RHBDL1 RNPEPL1 RRM2 SF1 SF3A2 SLC22A23 SLC30A1 SLF2 SOD2 SOX13 SOX8 SPSB4 SRSF4 STOX1 SUN2 SYNPO TAF4 TFF1 TGM1 TGM2 THAP6 THEM5 TICRR TIGD1 TRAF6 TRIM13 TSPAN14 USP35 USP43 WDR5B WDR89 WHRN ZBP1 ZBTB5 ZFP69 ZNF138 ZNF140 ZNF17 ZNF235 ZNF248 ZNF26 ZNF426 ZNF433 ZNF442 ZNF443 ZNF485 ZNF564 ZNF57 ZNF571 ZNF595 ZNF613 ZNF625 ZNF627 ZNF700 ZNF709 ZSCAN20 ZSCAN32
